Source: Rummagene, which extracts columns of genes from supplementary tables. Genes are given as human symbols even where the study used another organism, and not in the table's order.

Genes (13): TTK MYBL2 AURKA NEK2 PCNA HSPA14 GTPBP4 MTFR2 TOP2A BUB1 CENPF BIRC5 CKS2
Column: bcr1399.nxml--Gene
Caption: Analysis of the real-time qRT-PCR data from our **1**  Correlating proliferation genes with relapse-free survival (RFS) and the grade using the quantitative reverse-transcription PCR assayBIRC5BUB1CENPFCKS2DUFD1GTPBP4HSPA14MK167MYBL2NEK2PCNASTK6TOP2ATTKMeta-gene

Genes (51): S100A11 PTP4A2 NAT1 CDK2AP1 ERBB2 XBP1 CKS2 KRT5 HSPA14 CFB FZD7 MRPL19 PLOD1 B3GNT5 RABEP1 BIRC5 FOXA1 TAP1 GATA3 SLC7A6 GSTP1 SLC39A6 NEK2 CX3CL1 GTPBP4 PCNA TOP2A KIT SEC16A EGFR ACADSB PUM1 KRT17 SDC2 MYBL2 PSMC4 PGR CENPF CYB5A SLPI ESR1 AURKA BUB1 TRIM29 HSD17B4 GRB7 MKI67 SMN1 PLAAT4 TTK COX6C
Column: bcr1399-S2.xls-Table_2-Supplemental_Table_2_Primer_sets_and_gene_ID
Caption: the prognostic value of the biological 'intrinsic' subtypes, we also correlated individual 'intrinsic' classifiers (**Additional file 2**)  Additional File 2Supplemental Table 1. Clinical data for the 123-sample set prospectively analyzed by microarray and qRT-PCR Supplemental Table 2. Primer sets and gene ID Supplemental Table 3. Gene copy number relative to the reference RNA Supplemental Table 4. Forty-five paired samples for intrinsic analysis from Sorlie et al. 2003 Supplemental Table 5. Correlating classifier genes with RFS and grade using qRT-PCR assay Supplemental Table 6. Relapse free survival multivariate analyses using qRT-PCR data Supplemental Table 7. Overall survival multivariate analyses using qRT-PCR data Supplemental Table 8. Relapse free survival multivariate analyses using microarray data from NKI Supplemental Table 9. Overall survival multivariate analyses using microarray data from NKI  Click here for file

Genes (53): COX6C CFB PCNA ESR1 KIT NAT1 CKS2 MYBL2 MRPL19 GATA3 ACADSB SLPI TOP2A NEK2 PLAAT4 DSC2 TTK GSTP1 TRIM29 PTP4A2 HSD17B4 CYB5A ERBB2 HSPA14 B3GNT5 SEC16A CX3CL1 GRB7 FZD7 EGFR TAP1 GTPBP4 CDK2AP1 BIRC5 PGR SLC39A6 RABEP1 SMN1 MTFR2 SLC7A6 PUM1 BUB1 KRT5 FOXA1 PSMC4 PLOD1 KRT17 S100A11 XBP1 MKI67 SDC2 AURKA CENPF
Column: bcr1399-S2.xls-Table_3-Unnamed_1

Genes (36): COX6C KRT17 HSD17B4 SLC39A6 FZD7 ERBB2 ESR1 CX3CL1 PLAAT4 CDK2AP1 PLOD1 S100A11 KIT GATA3 SEC16A NAT1 CYB5A CFB FOXA1 EGFR GSTP1 XBP1 DSC2 KRT5 SLC7A6 GRB7 SLPI B3GNT5 ACADSB PGR TRIM29 PTP4A2 SDC2 RABEP1 TAP1 SMN1
Column: bcr1399-S2.xls-Table_5-Supplemental_Table_5_Correlating_classifier_genes_with_RFS_and_grade_using_qRT-PCR_assay

Paper: PMC1557722
